Paper: PMC8803731
Source: Rummagene, which extracts columns of genes from supplementary tables. Genes are given as human symbols even where the study used another organism, and not in the table's order.

Column: DataSheet_2.xls-Sheet1-Lists_of_genes_used_to_calculate_neutrophil_functional_scores
Caption: Click here for additional data file
Genes (207): TP53, ERFE, GPLD1, ACACB, ENO2, TNF, KAT2B, PPP1R3C, SERPINA12, FOXK1, FOXK2, RORA, SLC25A1, HK1, KAT2A, G6PD, CREM, PDK4, PKM, SLC25A12, PPP1CB, LCMT1, GCKR, H6PD, PPP1R3G, BAD, OGT, ALDOC, ENO3, PER2, MST1, USF1, SLC45A3, SLC37A4, OAS1, SLC25A10, AKR1A1, IGF1, IRS2, PPP1R3B, IRS1, WDTC1, SDHAF3, GNB3, PPARA, TPI1, ALDOB, RBP4, PGK2, PMAIP1, PFKL, INPPL1, PPARD, BPGM, RUBCNL, ATF4, MIDN, MTCL2, NKX1-1, OMA1, PHLDA2, LEP, GOT2, MLYCD, DDB1, HK3, PFKFB1, GSK3A, PGK1, SELENOS, PGM2L1, PPP1CA, NCOA2, SLC25A13, FAM3C, PCK1, GCK, PFKM, CPT1A, PPP4R3B, PRKN, POMC, PPARGC1A, G6PC3, DLAT, PFKFB2, TIGAR, AKT1, ALDOA, ONECUT1, PGAM2, ADIPOR1, RANBP2, GAA, MAPK14, PTH, ACTN3, ENO1, GAPDHS, BCKDK, SIRT7, LRP5, SIK1, PPP1R3F, PDHB, PDHA2, PPP1R3A, SORD, PTPN2, IGF2, DYRK2, USP7, PASK, GDPGP1, MDH2, GPD1, PKLR, KBTBD2, ADPGK, G6PC1, ZMPSTE24, KCNJ11, DGAT2, PIK3CA, DUSP12, MDH1, C1QTNF3, SORBS1, ESRRB, PGM5, GHRL, PGM1, HMGB1, G6PC2, BRAT1, WDR5, SDS, TFAP2B, MTOR, PDX1, PDHA1, ATF3, SRC, NLN, NPY1R, FABP5, KHK, IGFBP3, SLC25A11, C1QTNF12, SLC39A14, HECTD4, COX11, MAEA, FOXA2, EP300, TKTL1, C1QTNF1, PHKG2, APOD, HK2, PDK1, PDK2, AKT2, PDK3, IGFBP4, PPP1R3D, FBP2, ENPP1, BRS3, PGAM1, GPT, INS, CLK2, SLC35B4, GCG, RORC, PGP, RGN, SESN2, ADIPOQ, PC, CRTC2, DGKQ, LEPR, GNMT, GOT1, PRKAA1, PGM2, NISCH, GAPDH, SIRT1, PCK2, PFKP, INSR, GALM, CRY1, INPP5K, DCXR, GSK3B, PPP1R3E, GCGR, FAM3A, FBP1, ARPP19, GPI, EPM2AIP1

Column: DataSheet_2.xls-Sheet1-Unnamed_1
Caption: Click here for additional data file
Genes (11): HKDC1, PGAM4, GPI, PGK1, PFKL, TPI1, PKLR, GAPDH, ALDOB, PKM, ENO4

Column: DataSheet_2.xls-Sheet1-Unnamed_2
Caption: Click here for additional data file
Genes (40): LDHA, HAGH, PKLR, ALDH9A1, LDHD, PC, ACAT1, MDH2, ACYP1, ALDH2, PDHA1, ACAT2, HAGHL, GRHPR, MDH1, PDHA2, ACSS2, PCK1, ALDH7A1, ME2, ACYP2, ME3, PCK2, ACSS1, ACACB, LDHAL6A, DLAT, LDHB, PDHB, LDHC, AKR1B1, ACOT12, PKM, DLD, ACACA, ME1, ALDH3A2, ALDH1B1, LDHAL6B, GLO1

Column: DataSheet_2.xls-Sheet1-Unnamed_3
Caption: Click here for additional data file
Genes (27): TKTL1, RBKS, TALDO1, PGLS, PRPS1L1, H6PD, ALDOC, TKTL2, FBP2, G6PD, GPI, PGM2, PGM1, PRPS2, PFKM, ALDOB, ALDOA, TKT, RPEL1, RPIA, PFKP, PFKL, DERA, RPE, PGD, FBP1, PRPS1

Column: DataSheet_2.xls-Sheet1-Unnamed_4
Caption: Click here for additional data file
Genes (79): SDHAF2, NDUFS2, NDUFA10, SDHD, NDUFC2-KCTD14, MECP2, SDHA, PDE12, SLC25A36, CDK1, CHCHD10, NDUFS6, MYOG, CCNB1, UQCC3, NDUFV3, AK8, MTCH2, ATP5PO, NUPR1, NDUFB6, MYC, UQCRQ, NDUFV2, COX7A2L, NDUFAF1, PPIF, FXN, DNAJC15, VCP, UQCRC1, SURF1, PINK1, SHMT1, UQCRFS1, UQCC2, BDNF, CYCS, RHOA, COX6A2, COQ9, NDUFA7, COX5B, UQCRB, NDUFS8, DLD, PDE2A, PARK7, ABCD1, COX5A, CIMAP2, PGK1, ACTN2, NDUFS1, ISCU, NDUFA12, TEFM, COQ7, UQCR10, GADD45GIP1, COX4I1, ATP7A, DNAJC30, SLC25A41, NDUFA8, NDUFB9, APOC3, STOML2, SNCA, ATP5F1B, NDUFB8, UQCRHL, NDUFV1, MSH2, SDHC, BID, CYC1, COX7C, MLXIPL

Column: DataSheet_2.xls-Sheet1-Unnamed_5
Caption: Click here for additional data file
Genes (22): SUCLA2, SDHAF2, CS, PDHB, FH, PDHA1, SDHA, SDHB, MDH2, MDH1, IREB2, IDH2, DLST, ACO1, MDH1B, SUCLG1, SDHD, OGDH, DLAT, DHTKD1, IDH3A, SDHC

Column: DataSheet_2.xls-Sheet1-Unnamed_6
Caption: Click here for additional data file
Genes (1403): GALC, BMP5, ADIPOR2, SULT1A1, ABHD1, INPP5J, CCL19, SIRT2, NUDT19, FGFR3, MTMR7, ST6GALNAC5, GPAT3, SCP2, ST6GALNAC3, FITM1, TAMM41, GDPD4, TNFRSF1A, PLA2G4C, MBOAT2, THRSP, MGST2, CYP2B6, IRS1, CERS1, ATP6V1B1, PTGDS, HSD3B7, ANG, PTGIS, PPP4R3B, ITPKC, SLC27A2, CYP4F8, PLA2G3, NFYA, PLCXD1, SOAT1, ETFB, ST8SIA5, PDPR, PDK2, CREBL2, SLC27A4, PHB2, ALG6, ALDH8A1, ECHDC2, AASDH, ACADL, DEGS1, DHRS11, PLTP, PITPNM1, PMVK, PC, FSHB, PLCXD3, MPDU1, DPEP1, PDGFA, STAT5B, SMPDL3B, BRCA1, ASPG, SPTLC2, CDS1, CPNE6, LBR, THEM5, GBA2, PLEKHA3, HSD17B6, CYP4V2, CDS2, HSD17B13, LIAS, ANKRD1, ST3GAL2, NR1H3, HPGDS, PLCL2, LEPR, MTMR11, PEX7, STAR, GIP, SACM1L, AKR1B10, SC5D, TREX1, PECR, ACOT2, LPCAT1, PNPLA3, ACER1, C3, ACOX2, IDI2, IL1B, CERS6, MPPE1, APOB, AGPAT4, FAR2, ST8SIA6, CYP4F2, PLCB2, TNF, PIGB, HTR2B, PLA2G2F, DOLPP1, FUT2, CREM, PNPLA7, PIGN, CYP46A1, CACNA1H, GLB1, IFNG, SRD5A3, GK5, CERS3, PLA2G6, PGAP4, DHRS2, HSD17B2, HDLBP, PCYT1B, CDC42, FAR1, ACSF2, LIPC, SRD5A1, SOCS5, PLCE1, FA2H, ABCA1, MOGAT2, MTMR3, PIK3CD, STARD10, B3GALT4, HINT2, MOGAT3, HAO2, ACLY, AGMO, ST3GAL5, CCL21, NEU2, RAB4A, CYP2S1, PIGQ, CHPT1, LIPK, IP6K3, DGKQ, PDP2, ACAA2, ST3GAL4, CYP2D7, CROT, ASXL3, SYNJ1, CYP19A1, APOE, CERS2, AGPAT1, GDE1, MTOR, PIK3R4, LIPJ, PIK3C2G, SERINC4, EFR3A, PIP4K2A, GM2A, RGL1, NAA40, PLPPR4, ECHDC3, INPP1, AMACR, PIGO, SERINC5, GPER1, SLC44A5, FABP2, RDH12, LIPM, GPAT4, PDSS2, TTC7A, SPHK1, SESN2, PLSCR1, PIK3R5, ALK, PDK1, GPS2, ANGPTL8, CBR1, NKX1-1, DBI, ALG2, CFTR, RDH11, NR1H2, ATM, FGF21, SPTLC1, NPC1, ST6GALNAC4, NR5A2, AUH, APOL2, INSIG1, NKX2-1, CD36, CIDEA, PLEKHA2, LAMTOR1, RDH16, GGT5, ACOT1, PRLR, SNAI2, GSTM2, GGPS1, LGALS12, DHCR24, ACSBG2, SREBF2, LPCAT2, GBGT1, RBP2, ACSM4, MTMR10, DPM1, APOD, MGLL, THEM4, APOF, EDN2, ALG13, PROCA1, PRKAA2, CAV3, HDAC3, IVD, TEX2, RDH14, PIP4K2B, LSS, UGT1A8, TM6SF2, P2RY12, CISH, PNPLA8, B4GALT5, DKK3, RORA, PRPF19, PTGES, LPGAT1, CPT2, PTPN13, ST8SIA1, MAPK3, ACSL4, MLYCD, HSD17B1, TM7SF2, DEGS2, SOCS2, GCDH, ID2, PLA2G2C, LIPE, SRC, AKR1C1, PLCB1, ESYT1, ADH1B, ABHD3, B4GALT4, UGT2B28, RBP3, FABP9, PEMT, AGPAT5, GPAA1, MED1, INPPL1, PIGC, HMGCL, APOL5, ARF3, HYCC2, DGAT2, NOD2, MFSD2A, PLA2G1B, AGK, RAN, CYP3A4, PAFAH1B2, PIP5K1C, ATP5F1B, PPP2CA, SEL1L, ME1, IMPA1, GSTM1, GAL3ST3, ECI1, PIK3C2B, PLAAT3, PIK3IP1, PIGA, FGR, PANK2, PIGS, PPARGC1A, AKR1B15, SCD, GDPD5, PDGFB, PLPP2, GPC2, OSBPL7, ITPKA, G0S2, PIGH, PDXDC1, NSDHL, PIGZ, LTA4H, TIPARP, VDR, SERINC3, CYP3A43, UGCG, HSD17B7, CRKL, ABHD5, FLT1, SLC44A4, PPARA, RDH10, RDH8, PIK3R6, CYB5R3, PNLIPRP2, PIP4P2, CEACAM1, HACD3, PIK3R3, LMF1, MIF, ALOX12B, CRYL1, TBL1X, PCTP, ETFA, PON2, TGS1, SLC16A11, ARV1, CYP2A7, TPP1, PIK3CB, PDXP, SCT, PLPPR3, PPARD, A3GALT2, ACADSB, APOBR, FADS1, CYP21A2, B3GNT5, ACOXL, PIAS4, LCLAT1, ACOT8, SPTSSB, SORBS1, EPHA8, ASAH2B, PRKD3, ACSM1, HTD2, PIGY, ACHE, GATA6, ELOVL3, APOBEC1, PLCD3, INSIG2, CEBPA, LDLRAP1, SUMF2, ALG1, ADTRP, ACADM, ESYT3, INPP5A, PIP5KL1, SCARF1, MT3, MMAA, NFYB, EHHADH, STARD4, ACSF3, FASN, GOLM1, TNFRSF21, LIPI, TTC39B, GBA1, GPX5, RACK1, CES4A, G6PD, IP6K1, GRHL1, AWAT1, DNAJC15, PIGT, EGR1, NAGA, CSNK1G2, STARD3NL, PLA2G15, ETNPPL, ACOT7, DHH, LRP1, ORMDL3, DISP3, SDC2, GPX1, CBR4, CYP4F3, APOC4, EPHX1, DGKG, ALDH1A3, FIG4, NAPEPLD, EEF1A2, CEPT1, GPAT2, APOC1, PIK3CG, ZMPSTE24, PI4KA, NEU4, ACADVL, PNPLA2, ADIPOR1, OPN1MW, PRKAB2, PRLH, SIN3B, OSBPL2, FAXDC2, ENHO, ANGPTL3, PLEKHA4, ALG8, KBTBD2, ACSM2B, CYP2W1, HEXB, LIPN, IAH1, PNPLA5, GPCPD1, MBOAT1, MVK, BPNT1, BBS4, RBP4, MLXIPL, PGS1, PISD, DDHD2, NPC2, HACL2, LYN, DAGLA, MTMR14, CYP4F12, PTPRN2, MTM1, CHD9, RPE65, CLN8, UGT2B11, GPX4, QKI, SMPD2, ELOVL7, EDN1, HNF4A, AOAH, GLYATL2, PIGX, ANXA1, PTDSS1, PIGG, DHDDS, PLPP3, PTGS1, GPC6, APOL1, ADH4, ELOVL4, DGKA, PRKAG1, FMC1, GNB3, BPNT2, BCO2, SMG1, HSD17B3, ACOT12, NFKB1, VAV2, PHOSPHO1, SULT2A1, HACL1, ALPI, LYPLA1, PLEKHA1, INS, ALOXE3, IP6K2, MBOAT7, SCARB1, HELZ2, NPAS2, HACD2, SULT1A3, UGT2B10, GPAM, ARF1, NR1D2, PLCH1, ERFE, GAL, PLA2G12A, PLAAT2, CRAT, PLBD2, NR4A3, GPC5, ABHD6, NAAA, PCK1, MCAT, GSTZ1, ADGRF5, ECHS1, TPRA1, SIRT3, PCCB, CYP1A1, CYP7A1, FABP4, ADRA2A, PYURF, CSNK2A1, TYSND1, AKR1C3, PLA1A, UGT2A2, SPTSSA, APOA1, OPN1MW2, SOCS3, TMEM86B, CYP2U1, CLN3, ALKBH7, RAB7A, ABHD2, AJUBA, ALDH1A2, MVD, INPP4B, PLCG2, PTGR2, PLPPR1, VAPB, THRA, SHH, STARD7, CTDNEP1, FAAH2, WNT10B, CYP17A1, TIAM2, LDLR, ST3GAL1, G6PC1, AGTR1, PIP4P1, PRXL2B, SERINC2, PRKAB1, HSD17B10, SCCPDH, C1QTNF2, ENPP7, CYP4A22, ALOX5AP, OPN1LW, SLC16A1, ALDH1A1, HTRA2, OSBPL6, TPTE2, FMO5, PIGF, RUFY1, DPM3, LRCOL1, JAZF1, DGKK, ABCB4, PTGR3, CHKA, CAPN2, PLP1, ZPBP2, ADIPOQ, CES2, FABP1, ALG10B, ACSM6, RUBCN, ERLIN2, FAM135A, ADH7, STS, ABCD4, PLA2G4D, CPNE7, MOGAT1, RDH5, B4GALT3, NCOA2, STRA6, KIT, ELOVL2, ACSM5, FDX1, ALG11, ACSL3, MID1IP1, BMX, ETNK2, PIP5K1B, AIG1, OSBPL10, SDC3, HMGCS2, BDH2, KDSR, CYP2D6, PLB1, GLIPR1, DGKB, RHO, PGAP3, CHAT, CYP51A1, ITGB8, FLT3, PM20D1, OSBPL9, PPT1, PLPP6, PPP2R1A, FUT6, RGN, SCD5, ACP6, GBA3, SLC45A3, ALG9, PLD6, CDIPT, RXRA, OSBPL1A, CHP1, GC, PDE3A, SLC44A3, GGT1, PIBF1, TSPOAP1, SULT1E1, CYP24A1, DNAJC19, ARSA, PNPLA6, DGAT2L6, H6PD, DHRS13, FABP3, BSCL2, HSD17B14, CYP8B1, RORC, SLC22A13, NCOA1, FPR2, CYP11B2, LRP5, AKR1C4, ORMDL2, KPNB1, EDF1, SORL1, OC90, PIK3C3, PDE3B, RETSAT, PLCB4, CES3, PCCA, PTGES3, PDP1, CH25H, HADH, CPT1B, PRKD2, SLC27A1, MTMR8, ABCA2, LIPF, PRKAG2, CRTC3, SERINC1, PLIN2, DGKD, GAL3ST2, SCP2D1, INPP4A, HDHD5, MBOAT4, STUB1, CYP3A7, FUT7, APOC3, GPIHBP1, RBP1, PIGW, DGKH, PLIN1, SPTLC3, NR1D1, TH, MGST3, ACSS2, PLA2G4E, TECRL, OPA3, HSD11B1, APOH, PDK3, SDR16C5, TMEM150A, TMEM38B, HAO1, IL1RN, DOLK, AVPR1A, CLCN2, PLAA, LGMN, PIK3R2, ITPKB, PLA2G7, PTPMT1, CYP2F1, NPC1L1, GLA, PLAAT5, LDAH, GSTM4, TWIST1, MACROH2A1, VAPA, HSPG2, LPA, SGMS2, CES5A, ETFDH, SPNS2, BMP6, NUS1, ACAD9, SLC27A5, PDK4, HTR2A, DHRS3, OMA1, AGPAT3, PNPLA1, ABCA7, GK, PLA2G4A, PLCH2, ABO, SLC22A24, TIPE3, MORC2, APOA2, PSAPL1, ATP1A1, PIK3R1, UGT1A1, EPHX3, SLC27A6, EBP, GPD1, FDPS, CYP39A1, SLA2, AKT2, NDUFAB1, NR1I2, DHCR7, FUT3, ISYNA1, FGF2, ADH5, PIGL, CYP2A13, ALG3, ECI2, MTTP, STOML2, BAX, STARD3, MALRD1, ABCD1, ATP8B1, PLSCR3, TYRP1, CYB5R2, MTMR1, ADM, GNPAT, FAM135B, PTK2, APOL4, PNLIPRP3, PIP5K1A, ST8SIA4, MSMO1, PLEKHA8, ST8SIA2, CPNE1, PPP2R5A, SGPP1, AGAP2, AKR1C2, PEDS1, AVIL, SMPD1, PLCD1, AGPAT2, MTMR4, PIK3C2A, PRKAR2B, CCN1, HSD17B8, LPCAT4, IRS2, ACADS, PI4K2B, SERPINA12, GK2, REST, CYP3A5, PSAP, TLCD3B, MTMR2, MAPK14, PEX11A, ERG28, CARM1, CYB5R1, TTR, CLPSL2, ENPP6, ACOX1, GSTA1, FADS2, EBPL, HADHA, SOCS6, SDC1, SLC44A2, MTMR12, GPC3, CRLS1, ERLIN1, HPGD, FHL2, THNSL2, PER2, BCL11B, PRKD1, CYP2E1, SOAT2, HSD17B4, CYP1B1, CHRM5, PTK2B, APOC2, ALDH3A2, SDR42E1, INPP5D, CNEP1R1, AVP, CYP2C19, PEX13, GPC1, PCYT1A, CPT1C, LCAT, CERS5, SPHK2, AACS, OSBPL5, WASHC1, GPR31, GAL3ST1, NEU3, DGKZ, FDXR, CETP, FAM3A, AGT, ELOVL1, ALOX12, LRP8, CYP26A1, TPTE, SNX17, PLD2, ABCA4, PLCL1, NFE2L1, B4GALNT2, PIGU, CLPS, GAL3ST4, CCR7, HTR2C, PRKAA1, CYP4F22, EGFR, TSPO, CERK, B3GALT1, CLN6, FAAH, LRAT, UGT2B4, APOM, GPD1L, CGA, CSF1R, ACSL6, ADH1A, SOCS7, NSMAF, PRKCD, UMOD, FDFT1, PCYT2, RAB38, SGPL1, B3GALNT1, CRABP1, DHRS4, RFT1, MBTPS2, LARGE1, ALDH3B2, CRH, OCRL, SYNJ2, ACAA1, TEK, DECR1, ABCG1, LIPT1, PCK2, LPIN3, PLCB3, CERT1, DECR2, CYP11B1, FABP7, SOCS1, ABCD3, ALDH3B1, HCAR2, SULT1A4, UGT1A3, SNAI1, DHRS9, ACAD8, PROX1, PIGK, TSKU, PLAAT1, SERAC1, ENPP2, PLCG1, ABCD2, PAFAH1B3, ACOT6, LSR, LEP, CYP1A2, FGF1, UGT2B15, CYP27A1, ACSM2A, LPL, CREBBP, FBXW7, ACSL5, PITPNM2, CEL, ETNK1, LHB, LPIN2, TGFB1, ALOX15, SULT2B1, MCEE, BCO1, AWAT2, PEX2, VLDLR, SLC35C1, SRD5A2, ACAD10, SDC4, LIMA1, ADH1C, TTPA, PIGV, NUDT7, SIN3A, PPM1L, PTEN, PIGM, CPTP, MTMR9, TBL1XR1, OXSM, CCDC3, PIK3CA, PAM, ACBD5, PRKCE, PRKAG3, HSD3B2, CDK4, CYP2J2, ASAH1, A4GALT, ACAD11, NR0B1, CWH43, SH3YL1, SULT1B1, AKR1D1, AADAC, SQLE, ELOVL6, GLT6D1, PI4K2A, PLPPR2, FABP6, DAB2IP, ALAS1, ACSM3, CCDC71L, PGAP2, ACACA, INPP5E, HSD17B12, PLCD4, DPAGT1, ALG10, HSD17B11, ORMDL1, SERPINA3, VAC14, LTC4S, UGT1A4, APP, PTDSS2, PBX1, F2, INPP5B, CRPPA, PIP4K2C, RUBCNL, ABHD12, CYP2C9, ALOX5, PI4KB, ST6GALNAC6, UGT1A9, HACD1, PAFAH1B1, CYP26B1, ELOVL5, PLA2G2D, BMP2, LIPH, SGPP2, CYP4F11, CRK, CERKL, LONP2, LPCAT3, TECR, GSTP1, ANGPTL4, HADHB, AGPS, ESYT2, PLA2G5, ABCA8, SEC14L2, FUT5, MBTPS1, SUMF1, PGP, DGKI, UGT1A7, ETFBKMT, CSNK2B, PON3, SOCS4, SMPD4, MTMR6, ECHDC1, SDR42E2, PLA2G4B, ESR1, PTGR1, EIF6, SIRT4, ATP5F1A, PDSS1, ACSL1, UGT2A1, FADS3, SULT1A2, CPT1A, ADORA1, PIGP, SBF1, ACER2, APOA4, SREBF1, CREB1, CYP2R1, IMPA2, FUCA1, APPL2, ABHD16A, PLPP4, CYP2C18, PDGFRA, FGFR4, ABHD8, ALG14, PNLIP, OSBPL3, ACSS1, INPP5K, FDX2, SLC44A1, FGF19, CYP2A6, LIPA, AMBRA1, XBP1, PLAAT4, HSD11B2, SOD1, NFYC, RDH13, ZNF202, PLPP5, PNPLA4, CES1, SLC27A3, B4GALT6, GPC4, LRP10, ST8SIA3, LYPLA2, DPEP2, SOX9, CAV1, LIPG, FABP5, B3GALT2, UGT2B17, EFR3B, ABHD16B, PNLIPRP1, ACAT1, HMGCR, ASAH2, MMUT, PLCZ1, LACTB, ACAT2, PIKFYVE, IGFBP7, VAV3, IL4, PAFAH2, CYP27C1, CUBN, CYP2C8, CERS4, ZFP69, PPARG, SGMS1, NR5A1, TRIB3, OSBPL8, ACSBG1, CD81, PITPNA, ATG14, LGALS13, SCPEP1, GALR2, PRDX6, PITPNM3, DGAT1, CAT, HACD4, ECH1, PCSK9, CYP26C1, NR1H4, CTSA, NCOR1, IPMK, COQ2, ALG12, CPNE3, LRP2, IDH1, SPP1, CSNK2A2, ABCA3, ACOT4, CLPSL1, DKKL1, LPIN1, ALOX15B, ACER3, HMGCLL1, P3R3URF, CPS1, ACOX3, SERPINA6, CNR1, FADS6, PON1, CD19, NEU1, ADH6, GDPD3, MECP2, WDTC1, SCAP, PITPNB, OPN1SW, SP1, SIK1, APOA5, SULT4A1, WNT4, CLU, EPHX2, SAMD8, AGRN, AKR1B1, PLPPR5, PTGS2, RAB14, PTGES2, ABHD15, CYP7B1, CYP11A1, GPLD1, OSBP, HYCC1, SMPD3, ACBD3, DLD, ABHD12B, PLA2G2A, ABCB11, GDPD1, PLA2G2E, GHSR, GDPD2, RARRES2, ST3GAL6, SELENOI, PORCN, OLAH, BAAT, NCOR2, UCP3, CYP4A11, PTPN11, PLA2G4F, PLPP1, TTC7B, NCOA6, SFTPB, FABP12, CHKB, UGT8, TXNRD1, PLD1, PLIN5, DGKE, UGT2B7, CRABP2, ACOT11, PLA2G10, SMARCD3, DAGLB, ACACB, SIRT1, PLEK, MECR, PHYH, CD74, ZBTB20, PLCXD2, HSD3B1, PLAGL2, B4GALNT1, HEXA, RAB5A, FITM2, NCEH1, CYP27B1, PGAP1, HMGCS1, P2RX1, PLA2G12B, SLC25A17, RLBP1, AKT1, DDHD1, PLBD1, DPM2, NR0B2, NKX2-3, GFI1, BTN2A1, YWHAH, ABHD4, SLC22A4, TBXAS1, PDGFRB, IDI1, GLTP, INPP5F, FGF23

Column: DataSheet_2.xls-Sheet1-Unnamed_7
Caption: Click here for additional data file
Genes (23): PHGDH, NR1H4, ASNS, ASNSD1, PPAT, MECP2, CPS1, CTPS1, GLYATL1B, GFPT1, GFPT2, GLYATL1, CTPS2, GLS2, GLS, GLUD1, GMPS, PFAS, SIRT4, GLUL, NIT2, CAD, ADSS1

Column: DataSheet_2.xls-Sheet1-Unnamed_8
Caption: Click here for additional data file
Genes (58): PLA2G4A, PTGES, PLA2G12A, CYP4A22, CYP2C19, PLA2G1B, PLA2G4E, CYP2J2, GPX2, ALOX12, PLA2G2C, PLA2G2E, PLA2G10, PTGDS, PLA2G6, ALOX5, PLA2G4B, PLA2G2F, ALOX15B, PTGS1, CYP2C8, CYP2C9, PTGIS, CBR1, GPX7, PLA2G2D, GGT7, GPX4, CYP2C18, GGT1, CYP2B6, CYP4A11, TBXAS1, GPX5, GPX6, CYP2U1, CYP4F2, LTC4S, PTGES2, CYP4F3, GGT6, PLA2G12B, HPGDS, EPHX2, GGT5, CYP2E1, PLA2G2A, CBR3, GPX3, ALOX15, JMJD7-PLA2G4B, AKR1C3, LTA4H, PTGS2, ALOX12B, GPX1, PLA2G5, PLA2G3

Column: DataSheet_2.xls-Sheet1-Unnamed_9; DataSheet_2.xls-Sheet1-Unnamed_10
Caption: Click here for additional data file
Genes (132): DGKA, APOH, DGKB, MOGAT2, SORL1, ABHD16A, MBOAT7, ACSL4, FABP5, NKX2-3, LPIN2, GPAT3, PNPLA5, LIPH, FBXW7, APOC1, PLAAT3, LYPLA2, ABHD16B, LIPI, ABHD12B, PLA2G15, FABP3, SLC27A1, LDLR, SLC22A4, SIK1, PNPLA1, SREBF1, PCK1, SCARB1, NR1H3, ABHD12, GK5, GPAT4, APOA1, NR1H2, AGPAT5, MGLL, PLCE1, GPLD1, GK2, ACSL1, GK, AADAC, APOA5, MOGAT3, FABP6, LPIN1, LMF1, DAGLB, SEL1L, ABHD5, DGAT2L6, FABP12, INSIG1, DGKD, CAV1, CETP, AGMO, PCK2, PLIN5, PCSK9, MTTP, DGAT2, FABP4, AWAT2, CYP2E1, APOE, ABHD2, LIPG, DGKE, APOC3, PNPLA3, PTPN11, AVIL, LPGAT1, CAV3, DGKQ, PGS1, PNLIPRP2, APOB, CAT, G6PC1, LPL, THRSP, MOGAT1, FABP2, CNEP1R1, DGAT1, RGN, FITM2, DGKH, FAAH, PNPLA2, GPAT2, DDHD2, FABP9, GPAM, MFSD2A, PLA2G4A, CPT1A, APOA2, PNPLA4, SIRT1, APOBR, DAGLA, DGKZ, FGF21, ATG14, ANG, DGKI, C3, DGKG, GNB3, CTDNEP1, SERPINA12, FABP1, CPS1, FABP7, ABHD6, APOA4, PIK3CG, LIPE, GPX1, LPIN3, DGKK, LIPF, SLC27A5, LIPC, PANK2, APOC2

Column: DataSheet_2.xls-Sheet1-Unnamed_11
Caption: Click here for additional data file
Genes (104): SREBF1, PLAAT3, APOA5, LMF1, APOC2, APOH, FABP1, GNB3, AGMO, MBOAT7, CPT1A, LPGAT1, PCK2, MOGAT1, PNPLA4, NR1H3, FABP9, PNPLA5, G6PC1, APOA1, PCSK9, APOC1, LIPC, LPL, FGF21, C3, FABP5, FABP6, SLC27A5, RGN, GPLD1, LPIN2, LIPG, LIPE, APOB, ATG14, NKX2-3, PTPN11, PANK2, PCK1, GPAT3, GPX1, MTTP, ACSL4, SORL1, PNPLA1, LDLR, FABP4, MOGAT2, THRSP, GPAT2, FABP3, CTDNEP1, SERPINA12, SLC27A1, APOBR, LIPF, SCARB1, DDHD2, CYP2E1, GPAM, FITM2, ACSL1, CAV1, CPS1, FABP7, INSIG1, SIK1, CETP, APOA4, CNEP1R1, PNLIPRP2, AADAC, APOC3, DGAT1, FABP12, PLIN5, DGAT2, FABP2, DAGLB, APOE, LIPH, SEL1L, LIPI, SLC22A4, CAT, GK, GK5, PIK3CG, SIRT1, LPIN1, ABHD5, PNPLA3, APOA2, FBXW7, GK2, MOGAT3, GPAT4, MGLL, PNPLA2, CAV3, MFSD2A, LPIN3, NR1H2

Column: DataSheet_2.xls-Sheet1-Unnamed_12
Caption: Click here for additional data file
Genes (71): IMPA1, PPIP5K2, PLCG1, INPP5E, MIOX, ITPKB, ITPKC, PLCH2, BPNT2, MAS1, PTH1R, PLCE1, IP6K1, IP6K2, PTAFR, CALM1, ISYNA1, PLCB1, GPER1, P2RY1, PPIP5K1, IPPK, PLCB2, ITPKA, INPP5J, NUDT11, IP6K3, IPMK, PLCH1, FGF2, SYNJ1, PLCB4, PLCD4, P2RY6, PTK2B, INPP5B, PLCZ1, PLCB3, PLD4, INPP5K, PLCD1, NUDT4B, NUDT4, INPP5A, PLEK, LHCGR, INPP4B, CD244, OCRL, NTSR1, SNCA, GALR2, AVPR1B, SYNJ2, HRH1, MINPP1, INPP5D, ITPK1, INPP1, PLCG2, PTEN, INPP4A, PTH, INPPL1, BPNT1, IMPA2, NUDT3, MTMR2, PLCD3, MTMR7, NUDT10

Column: DataSheet_2.xls-Sheet1-Unnamed_13
Caption: Click here for additional data file
Genes (25): SULT1A3, SULT1C3, SULT1C2, ABHD14B, SULT6B1, SLC35B2, BPNT1, PAPSS2, TPST1, SULT1C4, BPNT2, SULT1A2, SULT1A4, SULT1B1, SULT1A1, SULT2A1, PAPSS1, SLC26A2, SULT4A1, SULT2B1, TPST2, SULT1E1, ENPP1, SLC35B3, SLC26A1

Column: DataSheet_2.xls-Sheet1-Unnamed_14
Caption: Click here for additional data file
Genes (110): ROCK2, CYB5R3, PIKFYVE, NOS3, GLA, DDAH2, GBF1, PTX3, PAGE4, TLR4, PKD2, RAC1, ALOX5, RAB27A, CD34, TLR6, TSPO, HDAC4, ARG2, INAVA, DNM2, CYP1B1, P2RX4, NQO1, PTGIS, MTOR, AGXT2, IL10, HBB, SLC30A10, TICAM1, CLU, PTK2B, CCN6, IFNG, TRAP1, MTARC1, CLEC7A, SPHK2, ASS1, FYN, DUOXA2, NOS1, NOS1AP, RORA, EDN1, TNF, ABCD1, ADGRB1, ABCD2, MMP8, CD36, RGN, JAK2, CYP1A2, NOS2, PARK7, CX3CR1, INSR, SNCA, SLC18A2, GRIN1, DUOX2, CAV1, DDAH1, HSP90AB1, SPR, MPO, SOD2, SIRPA, DUOX1, SOD1, CD47, KLF4, KHSRP, PPARA, ZNF205, CFLAR, MAOB, NOX4, ACOX1, CTNS, SLC5A3, MT-CO2, ZC3H12A, IL1B, CYBA, CYB5B, ICAM1, COA8, KLF2, HSP90AA1, ATP2B4, ITGB2, AKT1, GCHFR, CYP1A1, CLCN3, INS, AGTR2, WDR35, PTGS2, SLC25A33, MTARC2, DUOXA1, MPV17L, GCH1, DYNLL1, SMAD3, UCP1

Column: DataSheet_2.xls-Sheet1-Unnamed_15
Caption: Click here for additional data file
Genes (99): COX8A, IMMP2L, NQO1, MECP2, SDHA, SLC1A3, COQ9, CYB561, UQCC3, WDR93, NDUFC2-KCTD14, GPD1, NDUFV2, UQCR11, GLRX2, UQCR10, FDX1, ETFB, NQO2, NDUFS4, CCNB1, STEAP4, NDUFB9, NDUFA7, GLRX3, CYBA, NDUFB6, CDK1, NDUFV1, NDUFS6, COX6A2, PINK1, TXNRD2, GSR, COX10, NDUFV3, COX7C, NDUFB3, DNAJC15, COXFA4L2, ETFDH, UQCRQ, ACADSB, XDH, POLG2, SDHB, NDUFA12, COX6C, ETFA, PARK7, GLRX5, NDUFAF1, COX7B2, CYCS, MTCH2, SDHC, NDUFS2, AIFM1, MYBBP1A, ISCU, SURF1, BID, SDHD, UQCRHL, BDNF, ALDH5A1, NDUFA8, PTGES2, NDUFAF2, SLC25A12, CYBB, SH3BGRL2, NDUFA5, COQ7, D2HGDH, CYC1, SDHAF2, COX5B, GRXCR1, SNCA, COX4I1, UQCRC1, POR, AIFM2, SLC25A18, NDUFB8, UQCRB, NDUFA10, COX7A2L, AOX1, SOD2, SCO2, SLC37A2, NDUFS8, PPARGC1A, NDUFS1, UQCRFS1, DLD, COX5A

Column: DataSheet_2.xls-Sheet1-Unnamed_16
Caption: Click here for additional data file
Genes (19): FYN, CTNS, RAC2, ZNF205, NOXO1, RAC1, HDAC6, SNCA, NNT, PINK1, MT-CO2, DUOXA1, MPV17L, NOXA1, DUOXA2, HP, MMP3, SOD2, PRDX2

Column: DataSheet_2.xls-Sheet1-Unnamed_17
Caption: Click here for additional data file
Genes (7): NCF2, NCF1, NCF4, CYBA, CYBB, RAC1, RAC2

Column: DataSheet_2.xls-Sheet1-Unnamed_18
Caption: Click here for additional data file
Genes (16): SYK, PRAM1, BCR, DNASE1L1, ANXA3, ITGAM, DNASE1, VAMP7, PTAFR, TYROBP, FCER1G, ITGB2, ABR, MYO1G, STX11, CD177

Column: DataSheet_2.xls-Sheet1-Unnamed_19
Caption: Click here for additional data file
Genes (6): ITGAM, PTAFR, CD177, ITGB2, PRAM1, SYK

Column: DataSheet_2.xls-Sheet1-Unnamed_20
Caption: Click here for additional data file
Genes (7): HEXB, MPO, CTSG, ELANE, PRSS57, PRTN3, CTSC

Column: DataSheet_2.xls-Sheet1-Unnamed_21
Caption: Click here for additional data file
Genes (8): LTF, LCN2, CAMP, NCF1, NCF4, CYBB, LYZL1, CYBA

Column: DataSheet_2.xls-Sheet1-Unnamed_22
Caption: Click here for additional data file
Genes (5): MMP9, MMP8, ITGAM, SLC11A1, CEACAM20

Column: DataSheet_2.xls-Sheet1-Unnamed_23
Caption: Click here for additional data file
Genes (15): SCAMP1, ITGAM, CD63, STXBP4, VAMP2, CYBB, MME, CD93, SLC11A2, CR1L, MMP25, FPR1, FCGR2C, FUT4, CR2

Column: DataSheet_2.xls-Sheet1-Unnamed_24
Caption: Click here for additional data file
Genes (10): GFI1, CEBPB, PLAGL2, CEBPE, RUNX1, SPI1, IRF8, CEBPA, LYL1, GATA2

Column: DataSheet_2.xls-Sheet1-Unnamed_25
Caption: Click here for additional data file
Genes (58): CCL11, CXCR1, CCL7, ITGA1, PF4V1, CKLF, CCL22, IL17B, CCL3L3, LGALS3, PDE4D, PPBP, XCL1, PREX1, CSF3R, IL1RN, NCKAP1L, CCL25, CX3CL1, CCL19, ITGB2, IL38, SYK, EDN3, CCL20, CCL21, CCL1, PLA2G2C, GBF1, IFNG, CXADR, SPP1, CCL2, CCL8, CXCL13, CXCR2, CXCL10, TREM1, C5AR1, ITGAM, FCER1G, S100A9, FCGR2C, CCL24, CCL4L1, SLC37A4, CXCL6, CXCL9, CCL17, TGFB2, IL1B, S100A8, ITGA9, PRKCA, CXCL3, CCL26, CCL5, VAV2

Column: DataSheet_2.xls-Sheet1-Unnamed_26
Caption: Click here for additional data file
Genes (37): SCIN, FCER1G, ELMO1, IGLL1, XKR9, MARCO, MSR1, MYH14, ITGB2, BIN2, CLCN5, XKR4, GULP1, RAC3, RHOBTB1, SH3BP1, BECN2, XKR6, MEGF11, THBS1, XKR7, SIRPB1, TREML4, ARHGAP12, AIF1, FCGR1A, MFGE8, CDC42, RAC1, ARHGAP25, TREM2, ITGAM, ADGRB1, XKR8, ABCA1, FCGR2C, VAMP7

Column: DataSheet_2.xls-Sheet1-Unnamed_27
Caption: Click here for additional data file
Genes (45): CCR1, PRR13, DUSP1, ASPRV1, FXYD5, GDA, CTSD, CLEC4D, RDH12, FAIM2, MSRB1, IL36G, S100A6, CLEC4E, SLPI, HLA-E, TMCC1, STK17A, CXCR2, BTG2, SLC7A11, SLC16A3, MXD4, ANXA2, CD300LF, FTL, CEBPB, MMP9, FTH1, JAML, FPR1, SAT1, TIMP2, SELPLG, RETNLB, ARG1, S100A13, JUNB, MMP8, IL1B, MAP1LC3B2, CXCL3, HACD3, YPEL3, IFITM1

Column: DataSheet_2.xls-Sheet1-Unnamed_28
Caption: Click here for additional data file
Genes (10): TLR4, ICAM1, ITGA4, CD47, CXCR2, ITGAM, ITGAX, CXCR4, CD24, SELL

Column: DataSheet_2.xls-Sheet1-Unnamed_29
Caption: Click here for additional data file
Genes (247): CDK19, KLF11, RIPK2, SCIN, NCF2, RPS7, CYP1B1, EIF2S1, BTG2, BACE1, WNT5B, TFPT, PRKCI, ANXA5, SPOPL, LTA, AIFM2, PIAS4, TNFSF10, PLAGL2, GRIN1, TNFRSF10B, TRAF7, SPHK2, SUDS3, PPARG, E2F3, GRAMD4, INCA1, ROBO1, TNFRSF1A, SFRP4, FAS, GRIK5, IP6K3, PRMT2, XBP1, CCL2, TSPO, S100A8, WNT11, CAMK2G, POU4F3, ST18, CDK5, RBM10, GRIK2, GADD45G, EEF1A2, CDKN2A, SLC11A2, GRN, CTLA4, PLA2G4F, AGER, FIS1, GSK3B, CRADD, APBB2, E2F1, DAPK2, DDX20, BIN1, PSEN2, TIMP3, CIDEB, SIRT1, HIP1, LTK, COL18A1, WNT3A, LYN, FNDC1, GRIN2A, OSM, TGFB3, CASP2, ZC3H12D, LPAR1, ACIN1, WT1, TRAF2, FGFR3, MMP2, SIAH1, DIABLO, MAP2K7, HDAC5, ZC3H8, STAT1, DKKL1, OPTN, CASP9, TP73, MAP2K6, BOK, NLRC4, MYC, PPM1F, MELK, PDCD5, TGM2, STK17A, EI24, MAP3K11, MAP3K10, PDE5A, PDCD6, HDAC2, NEURL1, CRYBA1, PIK3CB, NACC1, FOXO3, BAD, MAGED1, DNAJA3, CTNNBL1, MCL1, FOXO1, C6, EIF5AL1, ZNF622, CREB1, SORT1, DLC1, SLK, RBCK1, MMP9, CTRB1, EPHA7, WWOX, TOP2A, FOLH1, SFPQ, CAPN1, UBE2M, SP110, P2RX1, RGCC, HCAR3, ADAM17, PPP2CB, CFLAR, HIF1A, NFKBID, MAPK9, NR3C1, BBC3, ZNF578, PRKRA, RALBP1, GSDMA, APC2, NUPR1, RASSF6, EEF1E1, TRPM7, F2R, FRZB, CXCR3, PIP5KL1, DDX3X, ATF4, HPGD, NEUROD1, WDR35, ECSCR, PIN1, ERBB4, SFRP1, TNFRSF12A, CASP6, TP53, MAP3K5, MALT1, RPS27L, STYXL1, SRPX, UBB, TGFB2, CCAR2, XDH, TNFRSF1B, TRPV1, CLIP4, RNF183, ZBTB16, IL20RA, TYROBP, BMP4, MAP2K4, CTNNA2, SYK, ACVR1C, BMF, BECN2, GAL, JMY, PRELID1, TGFB1, ADIPOQ, RNF122, DHODH, PLSCR1, CCR5, MUSK, CTSD, NQO2, PTPN2, DNAJA1, PRKDC, PAK3, REST, CYCS, RHOA, PDIA3, MYBBP1A, RIPK3, GAPDH, ZMAT3, PPP2R2D, BAG1, CASP12, ASCL5, RIPK1, NOD1, CAPN2, TEX261, RASSF4, BID, TNF, SLC9A1, PPP1CC, STK3, LATS1, MYBL2, CLU, APP, ERCC3, PHLDA2, HLA-E, PAWR, NLRP2, P2RX7, PAK2, PPP2R1A
